Paper: PMC6113316
Gene lists read by software from the paper's tables and supplementary files (Rummagene). Names were converted to human gene symbols, whatever the organism studied; row order is not kept.

Column: 41598_2018_Article_30939.nxml--Gene_Symbol
Caption: List of primers used in qRT-PCR in Table **1**  List of PrimersNANOGPOU5F1 (OCT 3/4)SOX2FAK (PTK2)SNAI1T (BRACHURY)ITGAVPAX6GAPDH
Genes (6): SOX2 PAX6 GAPDH SNAI1 NANOG ITGAV
